Source: Rummagene, which extracts columns of genes from supplementary tables. Genes are given as human symbols even where the study used another organism, and not in the table's order.

Genes (17): CD7, SIRPA, ITGAX, PLAC8, FCGR2B, IFITM1, FOLR3, FRY, FGF13, IGLL5, FCN1, BASP1, CD59, GLUL, CD55, PILRB, LGALS9
Column: Table1.xlsx-Ensembl_to_Gene_Name-Gene_Name

Genes (1664): ABCC2, SLC43A3, SPECC1L, PTGS2, CAPSL, PPP1R14A, NLRC5, MAMSTR, HAVCR2, SALL2, PLEKHA6, CEP128, CD302, AMIGO2, NDRG4, GARIN3, DECR2, FZD6, HSBP1L1, SLC25A4, ALDOC, BHLHE40, GAL3ST4, KBTBD12, CEBPE, CD84, TLN2, GPR155, CLN8, EXPH5, INSIG1, VPS36, RAB39A, IL2RA, MKS1, HACD4, IGSF9B, ARSG, TIE1, PDXK, DEUP1, SORBS3, KLHL8, DISC1, AOC1, CHRM3, ABTB1, TMEM106A, IL7, FRMPD1, AQP3, ATF7IP2, FAT4, PTPMT1, SMCO4, PTPN22, PLEKHA7, GPR4, DDR1, MFGE8, RAB7B, RALGAPA1, POMGNT2, THSD1, SLC7A11, FCN2, SH3RF3, SEPTIN3, PEAK3, CNNM1, BATF3, BCL3, SPON2, PIP4K2C, RASA3, SQOR, MYOCD, IFT27, KCNIP3, CPED1, ITSN2, GNRH1, HEG1, LURAP1, PLXNA1, LRP5, VGLL4, SLC27A6, SH3RF2, ACP5, PATJ, FBXO15, CCDC88C, BCAS4, OAS1, CCDC146, KCNJ2, STX3, GPBAR1, ALPK1, GABPA, VSIG4, NEDD4, BCAT1, JAK2, TMEM67, TRIM44, SPX, SGSH, ANKS6, SCARB2, NCDN, PAWR, HIVEP2, CTSZ, SMAD9, ETV7, FAR2, SEMA6B, CAVIN2, PDSS1, ADGRG3, TIAM2, SLC36A1, PATL2, WDFY4, ATP5MC1, COL18A1, ZNF366, TRIM55, C1orf216, AVPI1, MEDAG, THBS2, MPZL1, TG, ZWILCH, CCNG2, BCL6, NFASC, TMEM233, PPP1R14B, PLPP1, PXK, CD1B, KCNQ3, IL6ST, CITED2, OPTN, SCARB1, LINGO1, TM6SF1, VCAM1, NUAK2, NCAPG2, ITPRIPL1, FAM241A, B9D1, ADCY6, MTMR11, CD101, SLC15A2, CTLA4, SRXN1, BRAP, IFI44, CCDC68, ITPKA, ABCB6, MIMS2, SH3D19, MN1, OSR1, OMG, CMKLR2, GCA, OSBPL3, GRAMD1C, AMZ2, MILR1, RAB11FIP3, ABHD11, PARD6B, IFNLR1, DOK3, AGTPBP1, STIMATE, WWC3, ADAM19, CNNM4, CPNE4, SCNN1B, PDE4C, CRYBG3, TFEC, DARS2, DNASE1L3, SLC26A11, ST3GAL5, CAMK4, TBC1D8B, CREB3L1, NYNRIN, DNMT3L, SESTD1, RIPK3, TEX26, COL16A1, TMEM131L, TXLNB, PDZD4, ABCC5, SOCS1, PRELID2, CD80, ARID5A, FAAP24, C4orf46, CAPG, ENPP3, ACE, GGH, RASA2, TTC39B, P3H4, KCNE3, MYO5A, LOXL3, RYR1, OAS2, ARL14, IRF4, CLNK, KIF20B, CEPT1, TUBA1A, RASAL1, GLIS3, SLC16A10, ARHGAP32, PTP4A3, HFE, WIF1, CENPP, PTGS1, SHTN1, CARM1, ITIH5, SLC35F2, CTSD, KIFC2, KDM8, DHRS13, IL2RG, C11orf97, RGCC, ADGRE3, IL1R1, RBM12B, PPP2R5B, KLF12, KCNIP1, GRAMD1B, MYO18B, ARMC12, SNX33, NISCH, GRK5, DKKL1, PRKCH, SELENOI, DYRK3, ATL1, NUDT12, PFKFB2, SLC37A3, SLC25A25, C1RL, ID3, VANGL2, LPAR3, OSBPL10, CFAP91, SEPTIN1, B3GNT2, EMID1, NUDT16L1, TBXAS1, ADAMDEC1, GKAP1, TLR5, TRPM4, IGSF6, MLF1, TAMALIN, SCX, ANK1, CYSLTR2, CHST10, MAP2, APBB1, POU2F2, SULF2, ATF5, STX6, CCDC188, SNTB1, NOTCH4, HBEGF, SLC1A4, TMEM86A, KCTD7, PEX11A, KIF13A, P2RY1, MYCBP2, SLC49A3, ARMCX4, SDC2, MMP2, HR, VCAN, SPIB, CNTFR, CYBRD1, MARVELD1, MSR1, ANG, PRKCE, APBB2, MTURN, TMEM204, CBR3, EHD1, TIAM1, GIMAP4, ENDOG, SPEF2, GCNT1, AOAH, COL19A1, IL10RA, ATP9A, SLC18B1, NEURL1B, MATCAP2, MYBPC1, TRIM7, NEU3, FFAR2, IGSF1, USP27X, PPP1R3B, AFDN, HCK, CCDC102A, SLC4A5, ADCY4, TPM2, CD207, CLIP4, SDF2L1, PGAP6, GADD45B, ZFPM1, FFAR4, GLP2R, SLFN11, ULBP1, NXNL2, CBX8, AMPD3, VGLL3, RNF43, IMPA2, CCDC9B, MED7, SNX22, PLAC9, FABP5, SGMS2, RHOD, FNDC9, BICDL1, PINK1, VPS26B, FCRL6, TNS1, FAT2, CA9, LZTFL1, C20orf96, PFKFB3, SLC38A7, SLITRK5, RFTN2, RELL1, OTUD7B, ANGPT4, ECT2L, SERPINB7, MACROD2, RAPGEF3, PLB1, MAPK10, IMPACT, PAK6, PGCKA1, TXNIP, DENND3, TCTN3, MBNL2, OXLD1, ITGAL, H2BC11, UBASH3B, INKA1, FAM186B, MAML3, PROSER3, UVRAG, PLEKHG3, ABCA1, EDN1, APOA2, NR1I3, SOX30, ACKR3, GRINA, SLAMF7, CYBB, REPS1, CXCR3, CADPS2, EFHC1, LARGE2, ANXA4, SIRAL1, CLEC5A, CACNA2D1, ABHD17C, TSKS, RTL5, DOK2, C3orf52, UGGT2, LMOD3, QTMAN, SSH3, NLRP12, FBXW8, SLC8B1, FOXS1, RAB15, CEP43, BATF, TSGA10, KLC2, CD4, FGD1, BEX1, KCTD9, NPR1, SLC6A8, ACY1, RGL1, AMBN, ESR1, SERPINB10, LY75, TP53I11, DDX25, PLA2G15, PYCR1, TREH, SLC11A1, TNFRSF1B, PIK3AP1, SLC4A10, NFE2L2, DENND4C, LRRC32, MS4A2, MMP11, TRIM21, EPHB4, GNAZ, PBX3, FMNL3, IGSF3, RAB3IL1, PLCD1, IRS2, LRRC1, TRPS1, CLIC4, SEMA4A, PLA2R1, GFRA3, CPM, MAP3K1, CRY2, NYAP1, ARHGEF10L, RHBDF2, CDR2L, KIF26B, BBC3, TP53INP2, ACOT6, C1QB, ST3GAL6, SEMA5B, TMEM176B, PACSIN1, KLRG1, CD6, JDP2, LAMA3, STK38, PARP14, DNM1, FMNL2, ACSL6, ZFYVE9, TNFSF11, MAP3K9, LGALS3, UNC45B, ADGRG6, ZMYND10, TYRO3, DHX58, ADCY3, ZBTB32, CCL4, HK2, TLR9, SLC9A9, RPS19BP1, LRMDA, HACD1, CD300LB, CLCF1, DNAI3, BOC, TBC1D10C, PMEPA1, H2AJ, ADAMTS6, SLC37A2, IGSF9, AFAP1, TRIM3, SIPA1L2, EPB41L3, DRAM2, AK5, MICU3, ZNF891, VOPP1, VDR, SETBP1, F13A1, XPNPEP2, GINS1, TMEM202, HCN2, C13orf46, SKIDA1, DPYSL3, CD1E, GMFG, ZNF175, AKAP6, ENKD1, IFI30, ENTPD4, MPP7, ABCC1, NHSL3, TMEM218, ZNF879, MTHFD2, SIGLEC1, MAPK9, RARG, AMER2, LRP11, KIAA1549, MSRB2, DEPDC1, PIGF, DRC2, PDE9A, PPFIBP2, AP3S2, BACC1, MEAK7, PDCD1LG2, EPHX2, MFNG, MPEG1, PKIA, FNIP2, FBL, RUBCNL, EIF2AK2, DGKG, CYSLTR1, CDH1, EXT1, ABCA6, GLO1, PURG, ICAM3, MTHFD2L, LRATD2, NFE2, CDKN2B, DAPK1, NMRAL1, FLT3LG, DGUOK, CEL, STAU2, TOX, PECR, CCR8, SLC25A34, C1R, ABCA8, TBC1D4, ZNF648, ZNF503, GAS2L1, NET1, HIPK2, XKR8, ZCWPW1, MTMR1, EPHB2, GINS3, MARVELD3, KCTD21, SSH2, RAB30, POGLUT2, PPA1, CMPK2, KCNJ9, TMEM52B, SMPDL3B, RCAN3, STXBP6, GTF2E2, LPCAT2, SGTB, CCPG1, TNFRSF19, MIER2, ACSF3, SLAMF9, CIART, ME1, ARHGAP33, HPGD, STRIP2, TYMS, TMEM25, RPS6KA2, TAP2, SLC45A3, POGLUT3, NR1D1, TLCD4, SLC6A12, MINDY1, PRICKLE2, PLSCR1, DENND1B, SLC44A2, UPK3A, PITPNA, METTL27, ENO3, LCAT, MICAL3, MLKL, BLNK, ZNF641, LRRC18, APOF, PRKG1, HS3ST1, BCL9, PORCN, IL1A, SOX12, PDE4B, ERG, CEACAM16, CDC25B, SCD, BMF, ARHGAP5, P2RY14, STON1, DUSP22, FAM167A, GSN, USP13, PCYT1B, DIRAS3, GPC2, MEIS1, SH2D3A, TMEM151B, ARL5B, SBK1, TBC1D30, SRD5A1, PLK2, KAZN, SERPINE1, P4HA2, CXCL14, NXN, UQCC5, AKR7A2, SH2B3, FLVCR2, TPCN1, KIF5A, RCVRN, SLC66A2, EPHA2, IFFO2, GNG12, KIF1B, SCIN, BCL2L2, PPM1M, ARHGAP10, RTKN2, NEU1, MYO1B, ENOSF1, CTNS, FAM89A, SOD1, SAPCD1, GUCY2C, BTG3, COQ2, NPL, HDAC2, IL15, HYCC1, SLC48A1, TSPAN11, C5AR2, SMAD7, CHST3, PSRC1, HMOX2, RALGAPA2, GLP1R, NOD1, ABCA13, CHPF, MGST2, CCL14, DBN1, STK38L, LDLRAD4, CCR6, FILIP1L, ZNF662, KIAA1958, NRAP, TESPA1, ECHDC2, HEY1, SERF1A, SLC25A17, SH2B2, PNKD, RHOV, CD79A, PDGFRB, BMPR1B, SPATA6, GABRA3, PHLDA2, ITGA1, POT1, CCDC149, PRR5L, ENGASE, KIF7, GPRIN2, TET1, TRPC1, PTPN13, SOX13, ARL4C, NKG7, ZFP36L2, TMEM91, RXFP4, CC2D2B, LOXL4, FAM110A, OSCAR, EMP1, EHF, PLCL1, FZD5, SLC22A4, EXO1, CDCA7, FANCD2, PIK3C2A, JPH4, MAP3K10, XIRP2, DGKI, RGSL1, GPR68, EFCAB12, MPZL3, RAMP3, BEX4, OSM, TPM1, KCNQ1, ST18, DLEC1, PDLIM1, CD226, RUFY4, CD164L2, TTC9, OBSCN, DACT3, RAPGEFL1, GPR82, FCER1A, ZNF831, CDK14, ITGA2, TMEM44, MELK, CLEC2L, CEMIP2, TMEM236, DRAM1, EHD4, ANKRD29, IGSF8, TTYH2, IFIT1, CMKLR1, LSAMP, SIK1, CNRIP1, GPR34, CARMIL1, MCF2L2, KLHDC9, MDK, LRTM2, CLEC12A, SUSD1, SH3RF1, MAGIX, NAGK, TNFSF15, FKBP5, ZBTB7C, IFI44L, MRPL28, NSMAF, PLA2G2D, RNASEL, KMO, BAHCC1, ABCA9, HSPBAP1, PALM3, TEX9, LHPP, CUBN, CPEB3, EXTL3, METTL26, CLEC12B, PAQR5, GALNT10, WNT10B, PKP4, MGAM2, WRN, MFHAS1, EVI5, TMEM53, SCN8A, STX2, CP, LDLRAD3, CPNE3, RIMS2, MBOAT1, HERC6, PLAUR, PPFIA4, E2F2, DHDH, ST6GALNAC2, ANKRD28, TPD52, HSPA6, ANXA9, SEMA3F, DMC1, TM4SF1, DHCR7, SPAG1, NPTX1, SCML2, EFNB1, KLC4, PLA2G4A, PRC1, GRHPR, CCDC28B, CERS6, RHOQ, APCDD1, XCR1, SLC26A2, LGI4, KLHL13, FRMD4B, GRHL3, KCNQ5, RUVBL1, NCAM1, PLEC, CNFN, ASAH1, RUNX2, CH25H, NT5DC3, ZCCHC24, DYSF, ZEB1, MS4A1, FCRL1, LZTS2, INTU, EPB41L5, HPS4, ODF2, PLXNA2, EPSTI1, ARHGAP18, ASNS, RNASE4, MARCHF9, STARD4, DUOX1, LTBP3, ATP7B, SMKR1, LAYN, DUSP12, JUP, CXCR4, RASL11A, CCDC57, EPAS1, SLC22A23, DIPK2A, CD83, LUZP1, LDHD, MGAM, NIBAN2, CXXC5, CIDEA, PNPO, SGK3, FSCN2, RHOH, IPMK, SLC49A4, TIMM22, PWP1, CD5, SPP1, TSPAN5, MYCBPAP, JAZF1, LAPTM4B, HSPB6, FCRL4, SIRAL2, ENPP4, ASB1, TRAF4, BAIAP2L2, AK7, MZB1, HLA-DOB, SLC2A5, YBX2, TNFAIP3, GK5, OSGIN2, GNA14, CD300C, NAV3, SYP, RAMP1, ITGA6, LDOC1, ZNF827, FER, OSBPL1A, NME4, PID1, CKM, LGMN, NRP2, IFI6, OSBPL11, GALM, CD274, CEBPD, DENND5B, SLC6A3, MRPS25, GAB1, GALNT12, UCK2, PHACTR1, PPT2, SFXN5, CBX6, RHNO1, RBPJ, CKAP2L, SPIRE1, ATF3, IL36R, FUOM, TEN1, HPS3, BMX, FLOT2, CSF1, DOK6, SDC3, TBC1D12, KIAA2012, PKM, AHR, LRRC75A, SEZ6, SEMA3C, HS1BP3, RAP1GAP, COL5A1, PAQR8, EFNA1, NHSL1, SOX8, BCL7A, GAP43, SAXO6, ZDHHC9, ANKRD55, LGR6, CD200R1, RHBDF1, KLF9, MX1, XCL1, CISH, GRN, TRAM2, PALLD, BEX3, LGALS8, FCHO2, ANO5, TRIM2, TRIB2, VEGFA, MCUB, CARD11, SPCS1, PRKCQ, SLC18A1, GP6, DTX3L, MTHFD1L, DLL1, CDIP1, CACNB4, HMCES, AMH, AQP11, BTG1, TUBA4A, CCL3L1, ALAD, MSH6, NPTXR, CTNND2, CAVIN3, UST, CYFIP2, RNLS, DDX60, RSAD2, DSP, LAMP2, MAP7, QPCT, FCRLA, GALNT7, SMC1B, IL21R, DAPK2, CDKN1A, A2M, PLXNB2, IER3, SDS, FOSL2, PABPN1L, MSI1, NIPAL4, DNAH8, PLXDC1, GALNT2, PEAK1, NRP1, CYFIP1, B3GALNT1, MMP16, APP, CCDC50, TMEM273, UBQLN2, MSRB3, AACS, ADGRG5, TNNI2, ZNF507, CGAS, CALM3, FMC1, FSD1L, OPLAH, MTFP1, CACNA2D4, HIP1, SELENBP1, PAMR1, ATP13A2, CPNE2, UBN2, TM7SF3, PYROXD2, SPR, PLEKHG2, ITPR3, ARHGEF12, ALKBH8, DPP10, WIPI1, RAB37, SHC3, SNX3, MS4A10, PDCD4, HMGB2, FCGR1A, SERHL2, GFRA2, FSCN1, KIAA0040, KIAA0513, PDXP, PCDH1, BLK, MMD, TGM3, LTBP1, ITGB4, SEMA5A, ACVR2B, TAP1, RAG1, PPP1R9A, EFNA2, PRAM1, PTGER2, DNASE1L1, MMP25, GMPPB, LRFN3, CMTM5, LRRC31, AHCY, CDKN2C, INKA2, STAMBPL1, SERPING1, WDR83, CACNG8, CALCRL, ITPRID2, STAP1, TMEM109, KLHL3, IFNGR1, NID2, DDR2, TBX10, BACH2, ICAM5, TNFSF9, SH3PXD2B, RASA1, IZUMO1, CD163, GRAP2, LRIG3, RASGRP1, RIC3, AGR2, CLEC17A, GPR157, SLX4, SFMBT2, RCOR2, KRT28, PLA2G7, TSPAN18, NLRX1, PTPRE, IRF7, LXN, DOCK5, LTB, PRPF40B, SCN2B, SRI, SLC4A8, BAIAP2L1, DUSP16, BAG2, CRYBG1, TENT5C, LTB4R2, ELK4, PARP9, VAT1, NEIL2, B4GALT6, SERPINB9, CHST15, APOLD1, GNG7, CBS, KLHL23, TGFBR3, TMEM170B, ALDH18A1, STMN1, ABLIM2, CHCHD5, GAS6, NEURL1, STX11, HTRA1, CLRN3, CEP131, GNA15, PTGDR, NHERF4, MMP14, ALOX5AP, HERC5, FAM13A, ZC3H12A, CD93, PSMB9, DOCK9, PC, MCM2, ZNF286A, USP18, ADAM15, DPP4, GAPT, P2RY6, MYO1E, COP1, PCSK9, PALM, CDK18, CCIN, PCP4, AXL, IER5L, MET, GAS2L3, SPOCK2, MDFI, CTNND1, RARRES1, CASQ1, A4GALT, QTGAL, MRC1, ADAM22, CST7, NDE1, LIPA, C3, IL1RAP, CPT1C, PTPRO, RAB44, MEX3B, AIF1, ARRB2, PALM2AKAP2, KANK1, ITGA9, PLEKHA5, PPARGC1B, CBLN3, F2RL1, RCN3, C8orf34, CSF1R, CLDN15, PEAR1, PHGDH, GPRASP2, SEMA4D, IFTAP, SIRPB2, BTBD3, BCL2, LZTS3, AK8, NEBL, NR3C2, CDC42EP3, KLF11, DACT1, HYAL1, TMEM40, MYBL2, C2, MYOF, MYOM2, MGAT5, NLRP6, ANKRD66, KCNA3, SMAD6, KCNAB2, LRRIQ3, FBN1, ANPEP, ROR2, CPPED1, EPS8L2, NCF2, TEK, CACNA1S, ANKRD6, CHSY1, KLHL7, CDK3, SPART, CASP10, DSG2, DNAH5, TMEM132A, NCS1, GPR75, PRTFDC1, TKTL2, CYB5R1, PTDSS2, PSTPIP1, ASAP3, TMEM164, TGFA, TLR4, LHFPL2, CD72, RNF152, VRK1, FLT1, CENPQ, TMEM253, MTHFR, PTH1R, COL27A1, CCL22, FUNDC1, LRRC36, RAB40B, MNDA, PLCB1, TGM2, ZKSCAN4, PAG1, SLC45A4, ITGAE, TENM1, ZAN, CSF2RB, ATG16L1, NR3C1, LRFN4, TRAK1, TESC, RGS16, AMOT, RARA, DLG3, CDH22, CDC42BPG, BSPRY, ZDHHC2, ETS1, KIF1A, LMNA, TTLL7, CFI, RGS6, ARHGEF10, GCSAM, IFIT5, CRIM1, SRGAP1, CDA, LBH, ST8SIA1, CAMKK1, TSPAN15, ECM2, MXD3, RHOU, ADAMTS14, FAM111B, PRMT2IP, ARSK, STAB1, APH1A, PER1, DUSP10, RBMS2, ETS2, PALD1, PCED1B, FADS2, SRPK2, ZNF396, ZBED2, ZFYVE19, CDT1, ABL2, MAPRE3, TTC28, IL13RA1, CACNG6, PARP16, RHPN2, CLEC4F, AQP9, KLF8, GABRB1, AK1, FCRLB, CDKL5, TNFSF14, IQSEC2, MND1, RASSF9, TNK1, TIMELESS, TPMT, CCDC167, OLFML2B, TRAPPC6A, ITSN1, SLC15A3, DTX1, TRAF1, GNAI1, CCM2L, PRKX, CCNB2, IL4R, SNAI1, WNK2, ESYT3, ENAH, FZD4, IRF8, FLNB, C1orf54, CAMKK2, MSH5, GNS, SAMD13, RNF144A, PODXL2, DAB2, TTPAL, ALCAM, FAM174A, GHDC, CHI3L2, CALHM6, PLD1, JCAD, VWA5A, SRC, WWC2, KCNH4, TNFSF8, RAB19, IKBKE, SCIMP, TMEM9, TERT, CMYA5, PLEK, TFDP2, PARVB, TLR6, ENHO, TMC1, NTRK1, TCTN1, SKIL, EML2, ANKDD1A, WHRN, MMP19, FAM81A, ACTG2, OTUD1, LIMA1, REL, NUP42, NCAPH, IL17C, LRRC9, BORA, SYCP3, PIK3R1, MTFR2, CX3CR1, TRIP10, ARHGAP24, E2F1, GIMAP8, QSOX1, CDH2, UBIAD1, ATP6V0A2, TMEM71, TIMD4, IFIT2, CEBPB, CLEC1A, DNASE2, B4GAT1, SERPINI1, SLC16A7, NUDT6, LCP2, LYPD3, TCEAL1, ZFPM2, SLC1A2, NPM3, OGN, ADGRG1, ZBTB21, DERL3, AGBL2, GATA4, LAMP1, MYL5, SH2D4B, CMTM4, MITF, PDGFB, TREM1, KIFC1, DRC7, CKAP2, HGF, SAMD5, TENM4, TMOD3, CD34, GHSR, VPS9D1, RAB33B, ZNF684, WDR17, HID1, RUNDC3B, EBI3, ALDH1L2, MORC4, PPP2R3A, CYP4V2, CDCP1, DUSP8, ACVR1B, MT1A, BMERB1, NPFFR1, GNAT3, PALS2, ITPRIPL2, SERPINF2, TMOD1, SOCS2, RAB3C, PLAGL2, PLCXD2, GBP1, CDC42EP2, SLC25A40, SERPINB6, CUL7, MROH2A, KLHDC8B, ITGB3, LRP12, TREM2, TLR7, RHEBL1, ZBP1, HEXB
Column: Table1.xlsx-bulk_cDC1_vs_cDC2-Unnamed_7

Paper: PMC12606228 (part 1 of 13)
